Paper: PMC9255224
Gene lists read by software from the paper's tables and supplementary files (Rummagene). Names were converted to human gene symbols, whatever the organism studied; row order is not kept.

Column: KONI_A_2093054_SM1280.docx-1-Target
Caption: Supplemental Material  Click here for additional data file
Genes (9): CCL19 CCL21 CD40 CD86 CXCL10 CXCL13 CXCL9 GAPDH IL6
